Paper: PMC8147444
Source: Rummagene, which extracts columns of genes from supplementary tables. Genes are given as human symbols even where the study used another organism, and not in the table's order.

Column: 12935_2021_Article_1982.nxml--Rank_methods_in_cytoHubba
Caption: which were the intersection of the top 20 genes determined by these algorithms (Table **1**)  Hub genes ranked in cytoHubbaFN1COL4A1ANXA2ANGPT2LAMB1COL1A1SERPINH1CALD1CD44NAMPTLAMC1COL5A2COL1A2PDPNCOL4A2GALNT2P4HBCXCR4CLIC1COL3A1
Genes (20): CAV1, COL5A2, SERPINH1, CD93, COL4A1, CD44, ADAM12, COL3A1, LAMB1, PDPN, FN1, CLIC1, LAMC1, COL4A2, NAMPT, CALD1, ANGPT2, COL1A2, ANXA2, COL1A1

Column: 12935_2021_Article_1982.nxml--Unnamed_2
Genes (20): COL4A1, COL5A2, FN1, ANGPT2, COL3A1, LAMC1, CD44, NAMPT, CAV1, SERPINH1, ANXA2, CALD1, LAMB1, COL4A2, ENPEP, CLIC1, COL1A1, COL1A2, NOX4, ADAM12

Column: 12935_2021_Article_1982.nxml--Unnamed_3
Genes (20): COL3A1, COL5A2, ANGPT2, PDPN, CLIC1, COL4A2, COL1A1, ANXA2, GALNT2, COL4A1, FN1, CD44, NAMPT, LAMC1, CALD1, COL1A2, SERPINH1, LAMB1, P4HB, ADAM12

Column: 12935_2021_Article_1982.nxml--Unnamed_4
Genes (20): LAMC1, GALNT2, COL1A2, P4HB, CALD1, COL5A2, COL3A1, NAMPT, COL1A1, COL4A2, FN1, LAMB1, CD44, ANXA2, COL4A1, PDPN, SERPINH1, CXCR4, ANGPT2, CLIC1
